Paper: PMC10161558
Gene lists read by software from the paper's tables and supplementary files (Rummagene). Names were converted to human gene symbols, whatever the organism studied; row order is not kept.

Column: 12882_2023_Article_3153.nxml--Test
Caption: She was commenced on TPE from Day **1**  Complement study resultsADAMTS-13 activityC3C4C5C6C7C9
Genes (6): C3, C4A, C5, C6, C7, C9
